Paper: PMC12151951
Source: Rummagene, which extracts columns of genes from supplementary tables. Genes are given as human symbols even where the study used another organism, and not in the table's order.

Column: 12672_2025_2814_MOESM2_ESM.docx-0-Gene
Genes (6): LIAS, CCND1, ATP7B, SLC31A1, PDHA1, FDX1
